Paper: PMC6102893
Source: Rummagene, which extracts columns of genes from supplementary tables. Genes are given as human symbols even where the study used another organism, and not in the table's order.

Column: 12974_2018_Article_1279.nxml--Primer_name
Caption: (mRNA) expression (fold mRNA increase). The real-time PCR primer sequences are listed in Table **1**  Real-time PCR primers used in this studyTSG-6ReverseCD86CD68iNOSArg-1CD163CD206IL-1βIL-6TNF-αIL-4IL-10TGF-ββ-actin
Genes (8): IL4, CD163, CD68, IL10, MRC1, CD86, TNFAIP6, IL6
